Paper: PMC5493301
Source: Rummagene, which extracts columns of genes from supplementary tables. Genes are given as human symbols even where the study used another organism, and not in the table's order.

Column: pone.0179604.s003.docx-0-Gene; pone.0179604.s002.docx-0-Gene
Caption: from 1.87 to 2.00 and R2 were close to 0.99 for all the genes (**S2 Table**)  Slope, R2 and efficiency values for the target genes peroxisome proliferator-activated receptor γ, CCAAT/enhancer-binding protein α, fatty acid binding protein 4, wingless-type MMTV integration site family 10B, β-actin and topoisomerase II-beta.1 Slope of the standard curve.2 R2 = coefficient of determination of the standard curve3 Calculated as [10(-1/Slope)].4PPARG = peroxisome proliferator-activated receptor γ; CEBPA = CCAAT/enhancer-binding protein α; FABP4 = fatty acid binding protein 4; WNT10B = wingless-type MMTV integration site family 10B; ACTB = β-actin; TOP2B = Topoisomerase II-beta.(DOCX)  Click here for additional data file
Genes (5): TOP2B, FABP4, WNT10B, CEBPA, ACTB
